Paper: PMC9691119
Gene lists read by software from the paper's tables and supplementary files (Rummagene). Names were converted to human gene symbols, whatever the organism studied; row order is not kept.

Column: ijms-23-13687.nxml--Target
Caption: of Nbs for diagnosing several other human cancers, as shown in the following overview (**Table 7**)  Nanobodies used for cancer diagnosticsPSA, PSMAPSAHER2EGFRHER-2ECMHER2, CEAAlpha-fetoproteinFGL1HER3EGFPD-L1DR5
Genes (8): CD274, EGF, EGFR, ERBB2, ERBB3, FGL1, MMRN1, TNFRSF10B
